Paper: PMC5821459
Gene lists read by software from the paper's tables and supplementary files (Rummagene). Names were converted to human gene symbols, whatever the organism studied; row order is not kept.

Column: elife-30094-supp2.xlsx-Overexpression-Unnamed_1
Caption: a modest increase in retrotransposition compared to a scrambled control siRNA (~1.9x ± 0.1; **Supplementary file 2**)  Supporting and supplemental data for overexpression and siRNA knockdown experiments
Genes (31): BAG2, CORO1B, DDX28, DDX6, ERAL1, FASTKD2, FKBP4, H2BC17, HAX1, HMCES, HSP90AB1, HSPA8, LARP7, MEPCE, MOV10, NAP1L1, NAP1L4, PARP1, PCNA, PURA, RO60, RUVBL2, STOML2, TIMM13, TOMM40, TUBA1B, TUBB4B, UPF1, YARS2, YME1L1, ZCCHC3

Column: elife-30094-supp2.xlsx-siRNA-gene
Genes (11): EIF4A3, IGF2BP1, MAGOH, MOV10, PARP1, PURA, PURB, RBM8A, TOP1, UPF1, ZCCHC3

Column: elife-30094-supp1.xlsx-RNAse-Genes
Caption: lists of proteins detected in each experiment are presented in the supplementary information (see **Supplementary file 1**)  Supporting and supplemental data for the figures and experiments: RNase – Figure 1C; Tandem – Figure 1F; Mutants – Figure 4; Exchange – Figure 5; Exchange distance matrix – Figure 5C; Integration – Figure 6; Integration distance matrix – Figure 6B; Raw – unnormalized values extracted from the MaxQuant proteinGroups.txt file for the experiments presented in this study
Genes (142): ACIN1, AIFM1, ATP1A1, ATP5F1B, ATXN2, BAG2, BCLAF1, CALU, CCT2, DDB1, DDX17, DDX3X, DHX9, DNAJA1, DNAJA2, EEF2, EFTUD2, EIF4A1, EIF4A3, ELAVL1, EMD, ERH, FBL, FKBP4, FMR1, GAPDH, GMNN, H4C1, HACD3, HAX1, HNRNPA2B1, HNRNPC, HNRNPF, HNRNPH1, HNRNPH2, HNRNPK, HNRNPM, HNRNPU, HSP90AA1, HSP90AB1, HSPA5, HSPA8, HSPA9, HSPD1, IARS1, IGF2BP1, IPO7, IRS4, LARP1, LDHA, MACROH2A1, MAGOH, MATR3, MOV10, MRPS22, MRPS34, NAP1L1, NPM1, PABPC1, PABPC4, PARP1, PARP2, PCBP2, PCNA, PGAM5, PHB2, PHGDH, PNN, PPP2R1A, PPP6C, PRDX1, PRKDC, PRMT5, PRPF19, PRPF8, PTBP1, PURA, PURB, RACK1, RALY, RBBP4, RBM14, RBM39, RBM8A, RCN1, RCN2, RNPS1, RPA1, RPL10A, RPL12, RPL13, RPL13A, RPL24, RPL27, RPL27A, RPL3, RPL30, RPL38, RPL4, RPL5, RPL7, RPL8, RPN1, RPS11, RPS3, RPS8, RUVBL1, SAFB2, SLC25A11, SLC25A13, SLC25A3, SLC25A5, SNRNP200, SRSF10, SRSF3, SRSF7, SRSF9, SSBP1, SSRP1, STK38, SUPT16H, TCP1, THRAP3, TRA2A, TRA2B, TRIM21, TUBA1B, TUBB, TUBB4B, UPF1, UTP15, VDAC1, VDAC2, VIM, WDR3, WDR77, XRCC5, XRCC6, YBX1, YTHDC1, YTHDF2, ZCCHC3

Column: elife-30094-supp1.xlsx-Tandem-Genes
Genes (92): ACTB, AIFM1, CALU, CANX, DDB1, DDX17, DDX39B, DNAJA1, DNAJA2, EEF2, EIF4A3, EMD, ENO1, FKBP4, GAPDH, GMNN, H4C1, HAX1, HMCES, HNRNPC, HNRNPF, HNRNPH1, HNRNPK, HNRNPM, HNRNPU, HSP90AA1, HSP90AB1, HSPA5, HSPA8, HSPA9, HSPD1, IGF2BP1, IGF2BP3, IPO7, IRS4, KPNB1, LARP1, LMNB1, MATR3, MOV10, NAP1L1, NCBP1, PABPC1, PABPC4, PARP1, PARP2, PCBP2, PCNA, PPP2R1A, PPP6R3, PRKDC, PRMT5, PURA, PURB, RALY, RBM39, RCN2, RPA1, RPL10A, RPL11, RPL12, RPL15, RPL18, RPL23, RPL3, RPL30, RPL4, RPL5, RPL6, RPL7, RPL7A, RPN1, RPS2, SLC25A5, SRSF7, SSBP1, STK38, SUPT16H, THRAP3, TOP1, TRA2A, TRA2B, TUBA1B, TUBB, TUBB4B, UPF1, VIM, XRCC5, XRCC6, YBX1, YBX3, ZCCHC3

Column: elife-30094-supp1.xlsx-Mutants-Genes
Genes (421): AARS1, AARS2, ABCF1, ACIN1, ACLY, ACTB, ACTN4, ADAR, AIFM1, AKAP8L, ALDH18A1, ALDOA, AMER1, ARCN1, ASCC3, ATAD3A, ATIC, ATP1A1, ATP2A2, ATP5F1A, ATP5F1B, ATP5F1C, ATXN2, ATXN2L, BAG2, BCLAF1, BMS1, BOP1, BRIX1, C1QBP, CAD, CALU, CAND1, CANX, CASC3, CCT2, CCT3, CCT4, CCT5, CCT6A, CCT7, CCT8, CEBPZ, CHD4, CKB, CLPB, CLTC, COPA, COPB1, COPB2, COQ8A, CSE1L, CTPS1, DARS1, DDB1, DDX1, DDX17, DDX18, DDX21, DDX27, DDX39B, DDX3X, DDX5, DHX15, DHX30, DHX9, DICER1, DKC1, DNAJA1, DNAJA2, DNAJA3, DNAJB11, DNAJC10, DNTTIP2, DSG1, DYNC1H1, DYNC1I2, DYNC1LI1, EBNA1BP2, EDC4, EEF1G, EEF2, EFTUD2, EIF3A, EIF3B, EIF3D, EIF3L, EIF4A1, EIF4A3, EIF4G1, EIF6, EMD, ENO1, EPB41L2, EPRS1, ERH, FAM120A, FARP2, FASN, FBL, FKBP4, FLNA, FLNB, FTSJ3, G3BP1, GANAB, GAPDH, GART, GCN1, GEMIN4, GEMIN5, GMNN, GPRASP2, GRWD1, GTF2I, GTF3C3, GTPBP4, H4C1, HACD3, HADHA, HAX1, HEATR1, HELZ, HMCES, HNRNPA2B1, HNRNPA3, HNRNPAB, HNRNPC, HNRNPD, HNRNPF, HNRNPH1, HNRNPH2, HNRNPH3, HNRNPK, HNRNPL, HNRNPM, HNRNPR, HNRNPU, HNRNPUL1, HSP90AA1, HSP90AB1, HSP90B1, HSPA4, HSPA5, HSPA8, HSPA9, HSPD1, HSPH1, HUWE1, IARS1, IGF2BP1, IGF2BP2, IGF2BP3, IMMT, IMPDH2, IPO4, IPO5, IPO7, IPO9, IRS4, KHDRBS1, KHSRP, KPNA1, KPNA4, KPNB1, KRI1, KRR1, LARP1, LARP4, LARP4B, LARS1, LAS1L, LDHA, LDHB, LMNA, LMNB1, LRPPRC, MACROH2A1, MAGED1, MAGED2, MAK16, MAP1B, MATR3, MCM2, MCM3AP, MCM4, MCM7, MDH2, MKRN1, MMS19, MOV10, MRPS9, MRTO4, MSH6, MTHFD1, MYBBP1A, MYH10, MYH9, NAP1L1, NAP1L4, NAT10, NCAPH, NCBP1, NEFL, NKRF, NOC2L, NOL11, NOL9, NOP2, NOP56, NOP58, NPM1, NT5DC2, NUCLEOLIN, NUP107, NUP133, NUP155, NUP160, NUP205, NUP214, NUP93, PA2G4, PABPC1, PABPC4, PARP1, PARP2, PCBP1, PCBP2, PCNA, PDCD6IP, PDIA3, PDIA4, PDIA6, PES1, PFKL, PHB1, PHB2, PHGDH, PJA2, PKM, PLS3, PNN, PPM1G, PPP2R1A, PPP5C, PPP6R1, PPP6R3, PRDX1, PRKDC, PRMT5, PRPF19, PRPF8, PSMC1, PSMC2, PSMC3, PSMC5, PSMD1, PSMD2, PSMD3, PTBP1, PUM3, PURA, PURB, PWP2, PYGL, RACK1, RAD21, RALY, RAN, RANBP2, RARS1, RBBP4, RBM14, RBM28, RBM39, RBM8A, RCN1, RCN2, RFC1, RO60, RPA1, RPF2, RPL10, RPL10A, RPL11, RPL12, RPL13, RPL13A, RPL14, RPL15, RPL18, RPL18A, RPL19, RPL23, RPL24, RPL27, RPL27A, RPL28, RPL29, RPL3, RPL30, RPL32, RPL36, RPL4, RPL5, RPL6, RPL7, RPL7A, RPL8, RPN1, RPN2, RPS11, RPS13, RPS14, RPS16, RPS18, RPS2, RPS23, RPS27, RPS3, RPS3A, RPS4X, RPS5, RPS6, RPS8, RPS9, RPSA, RRP12, RRS1, RSL1D1, RUVBL1, RUVBL2, SART3, SEC16A, SF3B1, SF3B3, SLC16A1, SLC25A1, SLC25A11, SLC25A13, SLC25A3, SLC25A5, SLC25A6, SLC3A2, SMC1A, SMC3, SND1, SNRNP200, SNRNP70, SON, SRPRB, SRSF10, SRSF3, SRSF7, SSBP1, SSRP1, STAU2, STK38, STOML2, STRAP, SUGP2, SUPT16H, TARDBP, TARS1, TBL2, TBL3, TCP1, THRAP3, TIMM50, TKT, TMPO, TNPO1, TOP1, TOP2A, TOP2B, TP53, TPI1, TRA2A, TRA2B, TRAP1, TUBA1B, TUBA1C, TUBB, TUBB2B, TUBB4B, TUBB6, TUBB8, TUFM, UBA1, UBAP2L, UPF1, UTP14A, UTP15, UTP18, UTP4, VCP, VDAC2, VIM, WDR12, WDR3, WDR36, WDR43, WDR46, WDR6, WDR75, XPC, XPO1, XPOT, XRCC5, XRCC6, YBX1, YBX3, YME1L1, YTHDF2, YWHAE, YWHAZ, ZC3H11A, ZC3H18, ZC3HAV1, ZCCHC3, ZNF326

Column: elife-30094-supp1.xlsx-Exchange-Genes
Genes (228): ACIN1, ACTB, ALYREF, AQR, BCLAF1, BRIX1, C1orf35, CCDC9, CDC40, CDC5L, CHD1, CHTOP, CLK1, CLK2, CLK3, CLK4, CRNKL1, CWC22, DDX17, DDX21, DDX39A, DDX39B, DDX3X, DDX41, DDX5, DHX15, DHX30, DHX9, DKC1, EEF2, EFTUD2, EIF4A3, ELAVL1, ERH, FBL, FMR1, FXR1, FXR2, FYTTD1, GAPDH, GNL3, GTPBP4, H4C1, HDX, HNRNPA2B1, HNRNPAB, HNRNPC, HNRNPD, HNRNPF, HNRNPH1, HNRNPH2, HNRNPH3, HNRNPK, HNRNPL, HNRNPM, HNRNPR, HNRNPU, HNRNPUL1, HSP90AA1, HSP90AB1, HSPA5, HSPA8, HSPA9, IGF2BP1, IGF2BP2, IGF2BP3, IK, ILF3, KRI1, KRT2, LARP1, LARP7, MACROH2A1, MAGOH, MATR3, MEPCE, MFAP1, MKRN2, MOV10, NAT10, NCBP1, NCBP2, NCBP3, NCOA5, NOL11, NOP2, NOP56, NOP58, OTUD4, PABPC1, PABPC4, PABPN1, PARP1, PCBP1, PCBP2, PES1, PFKFB3, PGAM5, PHRF1, PKM, PLRG1, PNN, POLR2A, POLR2B, POLR2C, POLR2G, PPHLN1, PPIG, PRDX1, PRMT1, PRMT5, PRPF19, PRPF38A, PRPF6, PRPF8, PTBP1, PWP2, RACK1, RALY, RBM12B, RBM14, RBM22, RBM39, RBM8A, RBMX, RBMXL1, RNPS1, RPL10, RPL10A, RPL11, RPL12, RPL13, RPL13A, RPL14, RPL15, RPL18, RPL18A, RPL19, RPL24, RPL27, RPL27A, RPL28, RPL3, RPL30, RPL34, RPL35A, RPL36, RPL4, RPL5, RPL6, RPL7, RPL7A, RPL8, RPS11, RPS13, RPS15A, RPS16, RPS18, RPS2, RPS25, RPS3, RPS4X, RPS5, RPS6, RPS8, RPS9, RPSA, RRP9, RRS1, SAFB, SAFB2, SARNP, SCAF1, SF3A1, SF3A2, SF3A3, SF3B1, SF3B2, SF3B3, SLC25A5, SLTM, SMU1, SNRNP200, SNRNP40, SNRNP70, SNRPA1, SNRPB2, SNRPD1, SNRPD2, SNRPD3, SNRPE, SNW1, SON, SPEN, SRRM2, SRSF1, SRSF10, SRSF2, SRSF3, SRSF4, SRSF5, SRSF6, SRSF7, SRSF9, STK38, STK38L, THRAP3, TRA2A, TRA2B, TRIM21, TUBA1B, TUBB, TUBB4B, U2SURP, UPF1, VIM, WDR36, WDR6, WDR77, XAB2, XRCC5, XRCC6, YBX1, YTHDC1, ZC3H11A, ZC3H14, ZCCHC3, ZNF326

Column: elife-30094-supp1.xlsx-Exchange_distance_matrix-Genes
Genes (13): HSP90AA1, HSP90AB1, HSPA8, LARP7, MEPCE, MOV10, PABPC1, PABPC4, PARP1, TUBB, TUBB4B, UPF1, ZCCHC3

Column: elife-30094-supp1.xlsx-Integration-Genes
Genes (749): AARS1, AARS2, AATF, ABCE1, ABCF1, ACADM, ACAT1, ACIN1, ACLY, ACTB, ACTBL2, ACTN4, ACTR1A, ADAR, AGK, AHCY, AIFM1, AIMP2, AKAP8L, AKR1B1, ALDH18A1, ALDOA, ALG13, ALYREF, AMER1, ANKRD30B, AP1B1, APOBEC3C, AQR, ARCN1, ASCC3, ASNS, ATAD3A, ATIC, ATP1A1, ATP2A2, ATP5F1A, ATP5F1B, ATP5F1C, ATXN10, ATXN2, ATXN2L, BAG2, BCAS2, BCLAF1, BMS1, BOP1, BRIX1, BUB3, BUD31, BYSL, C1QBP, C1orf35, CACYBP, CAD, CALR, CALU, CAMK2D, CAND1, CANX, CAP1, CAPZA1, CASC3, CCDC9, CCT2, CCT3, CCT4, CCT5, CCT6A, CCT7, CCT8, CD81, CDC40, CDC5L, CDK1, CEBPZ, CEP70, CFL1, CHD1, CHD4, CHERP, CHTOP, CIZ1, CKAP4, CKB, CLK1, CLK2, CLK3, CLK4, CLPB, CLTC, CNBP, COPA, COPB1, COPB2, COPG1, COPG2, COQ8A, CORO1C, CRNKL1, CS, CSE1L, CTPS1, CWC22, DAP3, DARS1, DARS2, DCAF13, DCD, DCTN1, DDB1, DDOST, DDX1, DDX10, DDX17, DDX18, DDX21, DDX27, DDX39A, DDX39B, DDX3X, DDX41, DDX5, DDX50, DDX54, DDX56, DDX6, DHCR7, DHX15, DHX30, DHX36, DHX8, DHX9, DICER1, DIS3, DKC1, DLAT, DNAJA1, DNAJA2, DNAJA3, DNAJB11, DNAJB6, DNAJC10, DNTTIP2, DSC1, DSG1, DSP, DYNC1H1, DYNC1I2, DYNC1LI1, EBNA1BP2, EDC4, EEF1G, EEF2, EFTUD2, EIF3A, EIF3B, EIF3D, EIF3F, EIF3I, EIF3L, EIF4A1, EIF4A3, EIF4B, EIF4G1, EIF6, ELAVL1, ELP1, EMD, ENO1, EPB41L2, EPPK1, EPRS1, ERH, ETFA, FAF2, FAM120A, FARP2, FARSA, FARSB, FASN, FBL, FKBP4, FLII, FLNA, FLNB, FMR1, FTSJ3, FUBP3, FXR1, FXR2, FYTTD1, G3BP1, G3BP2, GANAB, GAPDH, GART, GCN1, GDI1, GEMIN4, GEMIN5, GLYR1, GMNN, GNAI3, GNB1, GNB2, GNL2, GNL3, GOT2, GPI, GPRASP2, GRWD1, GTF2I, GTF3C3, GTPBP4, H1-2, H4C1, HACD3, HADHA, HAX1, HCFC1, HDX, HEATR1, HELZ, HMCES, HNRNPA0, HNRNPA2B1, HNRNPA3, HNRNPAB, HNRNPC, HNRNPD, HNRNPDL, HNRNPF, HNRNPH1, HNRNPH2, HNRNPH3, HNRNPK, HNRNPL, HNRNPM, HNRNPR, HNRNPU, HNRNPUL1, HPRT1, HSD17B12, HSP90AA1, HSP90AB1, HSP90B1, HSPA4, HSPA4L, HSPA5, HSPA6, HSPA8, HSPA9, HSPB1, HSPD1, HSPH1, HUWE1, IARS1, IARS2, IGF2BP1, IGF2BP2, IGF2BP3, IK, ILF2, ILF3, IMMT, IMPDH2, IPO4, IPO5, IPO7, IPO9, IQGAP1, IRS4, ISY1, JUP, KHDRBS1, KHSRP, KPNA1, KPNA2, KPNA3, KPNA4, KPNB1, KRI1, KRR1, KRT2, LARP1, LARP4, LARP4B, LARP7, LARS1, LAS1L, LBR, LDHA, LDHB, LIG1, LIG3, LIN28B, LMNA, LMNB1, LMNB2, LRPPRC, LTA4H, LUC7L2, LUC7L3, MACROH2A1, MACROH2A2, MAGED1, MAGED2, MAGOH, MAK16, MAP1B, MATR3, MCM2, MCM3, MCM3AP, MCM4, MCM7, MDH1, MDH2, MEPCE, MFAP1, MKRN1, MKRN2, MMS19, MOV10, MPHOSPH10, MRPS18B, MRPS22, MRPS27, MRPS34, MRPS35, MRPS5, MRPS9, MRTO4, MSH6, MT-CO2, MTCH2, MTHFD1, MTIF2, MYBBP1A, MYH10, MYH9, MYO1B, NACA, NAP1L1, NAP1L4, NARS1, NAT10, NCAPH, NCBP1, NCBP2, NCBP3, NCOA5, NDUFS1, NEFL, NEFM, NEK9, NIFK, NKAP, NKRF, NKTR, NOC2L, NOC3L, NOL10, NOL11, NOL9, NOM1, NONO, NOP14, NOP2, NOP56, NOP58, NPM1, NSF, NT5DC2, NUCLEOLIN, NUP107, NUP133, NUP155, NUP160, NUP205, NUP210, NUP214, NUP93, NXF1, OTUD4, P4HB, PA2G4, PABPC1, PABPC4, PABPN1, PAICS, PARP1, PARP2, PCBP1, PCBP2, PCNA, PDCD11, PDCD6IP, PDIA3, PDIA4, PDIA6, PES1, PFKFB3, PFKL, PFN1, PGAM5, PGD, PGK1, PHB1, PHB2, PHF5A, PHGDH, PHIP, PHRF1, PJA2, PKM, PKP1, PLEC, PLRG1, PLS3, PNN, POLDIP3, POLR2A, POLR2B, POLR2C, POLR2E, POLR2G, PPHLN1, PPIA, PPIG, PPIL1, PPM1G, PPP1CA, PPP2R1A, PPP5C, PPP6C, PPP6R1, PPP6R3, PRDX1, PRDX6, PRKAR1A, PRKDC, PRKRA, PRMT1, PRMT5, PRP4K, PRPF19, PRPF38A, PRPF38B, PRPF4, PRPF6, PRPF8, PRPS1, PSMA4, PSMB5, PSMC1, PSMC2, PSMC3, PSMC5, PSMD1, PSMD2, PSMD3, PTBP1, PTCD3, PTGES3, PUM3, PURA, PURB, PWP1, PWP2, PYGL, RACK1, RAD21, RALY, RAN, RANBP2, RARS1, RBBP4, RBBP7, RBM10, RBM12B, RBM14, RBM15, RBM22, RBM28, RBM34, RBM39, RBM8A, RBMX, RBMX2, RBMXL1, RCC1, RCC2, RCL1, RCN1, RCN2, RFC1, RFC3, RNPS1, RO60, RPA1, RPA2, RPF2, RPL10, RPL10A, RPL11, RPL12, RPL13, RPL13A, RPL14, RPL15, RPL18, RPL18A, RPL19, RPL21, RPL23, RPL24, RPL27, RPL27A, RPL28, RPL29, RPL3, RPL30, RPL32, RPL34, RPL35A, RPL36, RPL37A, RPL38, RPL4, RPL5, RPL6, RPL7, RPL7A, RPL8, RPL9, RPLP1, RPLP2, RPN1, RPN2, RPRD1A, RPS11, RPS13, RPS14, RPS15A, RPS16, RPS18, RPS19, RPS2, RPS20, RPS23, RPS25, RPS27, RPS3, RPS3A, RPS4X, RPS5, RPS6, RPS8, RPS9, RPSA, RRM1, RRP1, RRP12, RRP9, RRS1, RSL1D1, RTCB, RUVBL1, RUVBL2, SAFB, SAFB2, SAP18, SARNP, SART3, SCAF1, SCO2, SCRIB, SCYL2, SDHA, SEC13, SEC16A, SF1, SF3A1, SF3A2, SF3A3, SF3B1, SF3B2, SF3B3, SFPQ, SFXN1, SFXN4, SLC16A1, SLC25A1, SLC25A11, SLC25A13, SLC25A24, SLC25A3, SLC25A5, SLC25A6, SLC3A2, SLTM, SLU7, SMC1A, SMC2, SMC3, SMC4, SMU1, SND1, SNRNP200, SNRNP40, SNRNP70, SNRPA, SNRPA1, SNRPB2, SNRPD1, SNRPD2, SNRPD3, SNRPE, SNW1, SON, SPEN, SPIN1, SPTAN1, SPTLC1, SRPRB, SRRM1, SRRM2, SRRT, SRSF1, SRSF10, SRSF12, SRSF2, SRSF3, SRSF4, SRSF5, SRSF6, SRSF7, SRSF8, SRSF9, SSB, SSBP1, SSR4, SSRP1, STAU2, STIP1, STK38, STK38L, STOML2, STRAP, SUGP2, SUPT16H, SUPT6H, SYNCRIP, TARDBP, TARS1, TASOR, TASOR2, TBK1, TBKBP1, TBL2, TBL3, TCF25, TCP1, TDRD3, TFRC, THOC2, THRAP3, TIAL1, TIMM50, TKT, TMPO, TNPO1, TNRC6B, TOP1, TOP2A, TOP2B, TP53, TPI1, TRA2A, TRA2B, TRAP1, TRIM21, TRIM28, TRIM41, TUBA1B, TUBA1C, TUBB, TUBB2B, TUBB4A, TUBB4B, TUBB6, TUBB8, TUFM, U2AF2, U2SURP, UBA1, UBAP2L, UBR5, UPF1, UQCRC2, USO1, USP42, UTP14A, UTP15, UTP18, UTP3, UTP4, UTP6, VCP, VDAC1, VDAC2, VDAC3, VIM, WDR1, WDR12, WDR3, WDR36, WDR43, WDR46, WDR6, WDR75, WDR77, WRNIP1, XAB2, XPC, XPO1, XPOT, XRCC5, XRCC6, XRN2, YARS1, YBX1, YBX3, YME1L1, YTHDC1, YTHDF2, YWHAE, YWHAQ, YWHAZ, ZC3H11A, ZC3H14, ZC3H18, ZC3HAV1, ZCCHC3, ZFR, ZNF326, ZNF512

Column: elife-30094-supp1.xlsx-Integration_distance_matrix-Genes
Genes (26): DDX6, FKBP4, HAX1, HMCES, HSP90AA1, HSP90AB1, HSPA8, IPO7, LARP7, MEPCE, MOV10, NAP1L1, NAP1L4, PABPC1, PABPC4, PARP1, PCNA, PURA, PURB, RO60, TOP1, TUBB, TUBB4B, UPF1, YME1L1, ZCCHC3

Column: elife-30094.nxml--Gene_symbol
Caption: on I-DIRT, identified 37 putative in vivo interactors (Taylor et al., 2013), described in **Table 1**  Putative L1 interactors: Through a series of affinity capture experiments (co-IP) using I-DIRT, we characterized a set of putative host-encoded L1 interactors (Taylor et al., 2013). The proteins observed were associated with both ORF1p and ORF2p (highlighted in blue), only in association with ORF2p (highlighted in magenta), or only in association with ORF1p (no highlight). The two highlighted populations are the central focus of this studyL1RE1MOV10PABPC1PABPC4UPF1ZCCHC3FKBP4HAX1HMCESHSP90AA1HSP90AB1HSPA1AHSPA8IPO7NAP1L1NAP1L4PARP1PCNAPURAPURBRPS27ATIMM13TOP1TOMM40TUBBTUBB4BYME1LCORO1BDDX6ERAL1HIST1H2BOLARP7MEPCEPABPC4LTROVE2YARS2
Genes (35): CORO1B, DDX6, ERAL1, FKBP4, H2BC17, HAX1, HMCES, HSP90AA1, HSP90AB1, HSPA1A, HSPA8, IPO7, LARP7, MEPCE, MOV10, NAP1L1, NAP1L4, PABPC1, PABPC4, PABPC4L, PARP1, PCNA, PURA, PURB, RO60, RPS27A, TIMM13, TOMM40, TOP1, TUBB, TUBB4B, UPF1, YARS2, YME1L1, ZCCHC3

Column: elife-30094-supp3.xlsx-Proteins-Gene
Caption: affinity capture from chromatin-enriched sub-cellular fractions and found that the co-captured proteins we identified (**Supplementary file 3**)  Supporting and supplemental data for affinity capture of ORF2p-3xFLAG from fractionated chromatin
Genes (15): CDK1, DHX36, EEF1A1, IPO7, PARP1, PCNA, PRPF6, PURA, RBM14, SRSF5, SSBP1, TOP1, U2SURP, UPF1, ZNF638
